Gene lists read by software from the paper's tables and supplementary files (Rummagene). Names were converted to human gene symbols, whatever the organism studied; row order is not kept.

Genes (5): DIO2, F2, PLEKHM1, C2, RLN2
Column: pone.0317295.s002.xlsx-IL-1b-Sample; pone.0317295.s002.xlsx-IL-6-Sample; pone.0317295.s002.xlsx-TNF-a-Sample; pone.0317295.s002.xlsx-Fe²-Sample; pone.0317295.s002.xlsx-SOD-Sample

Paper: PMC11774390
